Gene lists read by software from the paper's tables and supplementary files (Rummagene). Names were converted to human gene symbols, whatever the organism studied; row order is not kept.

Genes (21): WDR1 RPS15A PTPN1 ADK BUB3 METAP1 HSPA8 VCL MAP4 LRPPRC HMGN4 MTPN ABCE1 RPL13A RPL8 ARPC2 HNRNPR RPL5 H1-4 MAPK1 SRPRB
Column: ijms-22-04751.nxml--Protein_Name
Caption: mimics, respectively. Of these, 41 proteins were shared among the three miR-130 family members (**Table 2**)  Candidate target proteins of miR-130 familyRPL24SRSF3SRSF2CAP1SLC7A5TWF1HNRNPA0EIF3IPTGES3MAPRE1TIMM50PABPN1SERBP1FERMT2FUBP1ERP44SFXN1TMOD3SHPKCDV3

Genes (20): TWF1 ERP44 SLC7A5 PABPN1 EIF3I TIMM50 FUBP1 CAP1 SHPK SFXN1 SRSF3 CDV3 SERBP1 TMOD3 MAPRE1 PTGES3 FERMT2 SRSF2 HNRNPA0 RPL24
Column: ijms-22-04751.nxml--Unnamed_1

Paper: PMC8124864
